Paper: PMC5118651
Source: Rummagene, which extracts columns of genes from supplementary tables. Genes are given as human symbols even where the study used another organism, and not in the table's order.

Column: v1.xml-Table_3-Unnamed_2
Genes (15): ABCA13, ADH1C, CSMD1, CTNNA2, FAM124A, FOXN3, IDH2, IL6, MAGI3, NCAPH2, SEC23IP, SETD5, SLC14A2, TMEM64, VIPR1
